Source: Rummagene, which extracts columns of genes from supplementary tables. Genes are given as human symbols even where the study used another organism, and not in the table's order.

Genes (1870): XKRX, GLYATL2, SLCO5A1, SLCO4A1, TRAPPC8, HSD3B1, SEMA4C, SSRP1, CRISP2, TSPAN11, ZNF185, EPHA2, HS3ST5, NT5E, FKBP11, CRISP3, BMX, RHBDD2, ALPP, KLHL33, XPO7, ETFBKMT, LMBRD1, CD36, HDDC2, ATP5F1A, SCN11A, LPA, GLYATL1, MRGPRX2, PLEK, RAPGEF4, ADAMTS19, ARL4D, CEP89, LPIN1, BTNL9, ACSM5, HJURP, HSF5, SET, PHACTR3, UST, KIF23, AGT, MPZL3, HELQ, PDE5A, RHOC, HIPK4, DEFA6, KLRG1, GABRA2, TRMT9B, ATP6V1B1, ADAMTS14, PRKN, ATP13A4, TMEM229A, NPHS2, AP1S3, CSN3, LAMA5, PLCB4, TP53INP1, CDCA4, PROS1, MPC1, SCNN1A, FANCD2, TSPAN1, DNTTIP1, BTN2A2, RAMP3, LGALS2, RIN1, CCDC126, RHAG, TRAT1, PTGES, MALL, ARL13B, PCDHA6, ERG, CCL15, ISCU, NDUFAF4, PLXNA3, SULT1E1, ITGA2, XAGE1B, SH3TC2, ACTL6A, LRRC36, ZNF596, LIMK1, ZNF7, PLPP1, PCCA, PYGM, TSPAN7, SSH3, NEK11, MICAL2, ACTG1, TACC1, PKM, SPINT2, BIN2, CD48, TTC39C, GRAP, LRFN4, CREB3L3, HELZ2, TMEM70, SAT2, SLC2A2, LPCAT2, PLVAP, ALDH9A1, FOXA2, NAT1, PRSS22, LRRN1, KRT6C, SYNRG, DNAJC27, GSTM4, BFSP2, TUBE1, LYVE1, LAMB3, GRIK3, MEX3D, CBLC, MAPKAPK3, ULBP2, BAIAP3, WEE1, NRIP2, GIMAP4, CCDC25, CLEC9A, CD28, FRMD4A, ZNF208, SGO1, RNF123, TMX4, SLC2A13, LY6G5C, MXRA8, TMEM184B, ELMO3, E2F1, ANGPTL4, GPR34, CDC40, B3GALT2, DMBT1, CHAT, KCNH7, TNRC6C, RC3H1, RUNDC3B, CAPS, PLAT, CCDC141, CLDN2, FAM89B, EDA, MAGEH1, CDA, KRT4, CDKN2AIP, CELF2, TTC7A, KANK4, NPNT, CAVIN2, GHR, TRAIP, CCL25, RWDD2A, CSF3, PABPC3, MGAM, KLC3, METRNL, TOM1, AASS, UBE2E1, SLC22A23, STK3, UBB, KRT80, PAIP1, LAMC2, CYYR1, AREG, TLE4, MYL12A, MCPH1, ZBTB24, SLC18B1, FGFR4, CACNG2, CD3E, TRPC7, NUBP1, MYRIP, CHN2, TMEM132C, ITGB6, CCDC9B, ABCA2, TRAK2, ZNF831, CCR5, ZNF493, ZNF396, ANO5, CIDEB, OSBPL3, MTRES1, ACKR5, COCH, GRM3, ZFP82, FBXO9, PTGER4, KRT76, DCBLD2, TRMT112, SYN2, FAM78A, EMC2, HMGA2, TNFRSF6B, EHBP1L1, NRP2, RAB12, KLF2, CKS1B, KCNN3, TEK, RTN4IP1, NCAM1, IFNW1, UBTD1, PPM1D, PROCR, DOP1A, GSR, ZNF257, SLC4A4, KCNA1, GPN1, SLC30A10, COL26A1, DDO, HERPUD1, PTH2R, PIK3CG, PHOX2A, RIPOR2, TAL1, SOBP, TAFA1, SCEL, PDCD10, CLDN7, VGLL1, LRRC2, FHIT, ANG, STIM2, CD96, ANXA4, SASH3, KCNA3, CACUL1, LGI1, MTMR12, CEP162, TSPAN19, TLR7, CRTAM, TEX101, GPX1, PNLDC1, P2RY12, MBOAT2, XCR1, MOGAT1, LRRN3, PKP3, CST6, TMOD3, SH3GLB1, SLC5A3, SLC9B2, CPNE6, CYP27C1, CMTM7, CLDN4, KRT16, TRAF7, MEAK7, BRIP1, CTDSPL, ESRP1, F3, GANAB, AVPI1, RASL11A, DDX41, MLYCD, ATP8A1, PYCR3, GMDS, TTC9C, SRI, DLG5, ZNF385D, OTX1, ZNF37A, LSM14B, KLRB1, PAK6, CGB2, GSTA2, HSF1, TMEM158, SMURF1, PUF60, PRKCB, EHD2, POLR3B, UNC93B1, CLDN18, FANK1, MARCHF3, NPC1L1, FBLN5, EPHX2, PALD1, GFRA2, GRB10, TCEA2, GZMK, GNA15, SFXN3, MROH6, ZFYVE19, NLRP4, PKD1L2, PPP1R2C, ERC2, CNTN2, AGA, SLC2A4RG, ZNF365, PCDH20, ITGB8, TSKU, SPATA31E1, LDHA, STAR, PGA5, SCAF8, KLHL30, POLD1, SH3BP2, AKR1B10, OLFM3, NELFB, TMEM139, CPNE1, PLA2G2A, MYH14, IPCEF1, TMTC1, CA14, TGM3, SCML4, S100A1, CEP68, CELA1, ATP4B, SUGCT, DUSP5, SBNO2, THAP1, LRRC19, HES7, PTPRF, TPMT, SCAMP4, MRAP2, MARVELD1, FAM120B, SRSF12, MBOAT4, CNR1, ART4, CUEDC1, RAI1, ZBTB40, PGBD2, RNF149, ZPBP2, CA8, CBLIF, ALDH3A2, CBLN2, CAPN11, MORC4, LRRC42, SEL1L3, ARHGAP24, SNRK, ADGRG2, CD226, HIPK2, MTMR9, TM4SF5, ITGAL, RAB8B, ECHDC1, UBE2U, DCAF12L1, ITM2A, DPCD, TRIM16, DVL1, GPR155, PLCG2, MROH1, CHCHD6, ABCC6, CDCP1, DUSP19, FXYD5, EML5, CLDN15, NOSTRIN, ST3GAL4, PORCN, XRCC1, PSCA, BUB1, B4GAT1, CCR2, GYPC, ACTN4, AMOTL2, NXF3, SULT1A1, MTA2, GPR18, CCDC3, APAF1, CUX2, BEAN1, QTMAN, GPBAR1, PRSS41, FAIM2, RGS5, DDB1, GNAT3, RP1L1, ICOSLG, MFHAS1, AKAP7, FRMD5, ZNF341, STIM1, CDH5, DIPK2B, CNST, GPR50, ARPP21, ENDOD1, ADAM18, KCND3, SLC7A10, RMDN2, MTSS2, LIFR, ADGRG4, ADIPOR1, FUT4, NT5C2, UBE2J1, CTNNBIP1, TMC6, FCN2, CENPK, BCL9L, TTLL2, KBTBD8, ZNF804A, CDCA8, PLIN3, HAAO, FOXD1, CIZ1, SDC1, USP39, ELF4, MYLIP, ASRGL1, APLP2, LILRA1, MRPS14, CLIC2, ETV6, ATP1B1, PIRT, SYNE1, LRRC8A, CD24, ERVFRD-1, FREM1, GPRC5B, SHISA3, NRXN3, SIX4, PDK4, ZMAT2, CNOT6L, TTLL6, ADH1A, SLC13A2, MPZ, PLCL2, PFKFB3, CLSTN1, CD1D, BLNK, GID8, VEGFD, DQX1, KLC2, LRRC75A, SOCS2, KDM2A, HABP2, KIF25, FAM177B, MMP11, PLD5, CA2, KCNE3, BHLHE41, OTC, PHLDA3, AP2M1, SACK1A, MIA, SERAC1, RAB11FIP2, AIG1, MAL2, DPT, OPLAH, INKA2, RGS7BP, RHOJ, EPS8L2, GOLGA2, PPP1R26, GPR174, GIT2, PPP1R14C, CD2, FYN, MACC1, UPK2, PLSCR3, CDH3, ATP6V0A1, ANO1, KIF2C, WNT9B, KLK7, SULT2B1, MELTF, ST6GALNAC3, RGS18, ZDHHC3, TTC28, NELL1, AKAP6, MTERF4, IL6R, TASL, BCAR3, ZIC4, RAB4A, NET1, GIMAP5, STRN4, HES2, GRIA1, MYCT1, MINDY3, MUC16, COL19A1, PAK4, OR52N2, SH2D3C, VAV3, WASF3, SMCO2, OR2L13, KCTD16, ARL8B, RGL1, OXSR1, RPRD1B, MICAL1, CAPG, STRA6, VRTN, SNCA, IER5L, PLK5, IGFBP3, MDFI, BAAT, AQP10, CAPN6, INMT, ME1, NPR1, NLRC3, ODAM, MAK16, ANGPT1, ENHO, SH2D1A, FAM124A, ZNRD2, IL1B, ACOX1, ARMC2, BTLA, KIT, GIPC1, A4GNT, AHNAK2, GRK3, CHST11, SH2D3A, AKNA, SEPTIN1, ANKRD27, SHE, FNDC3A, UCKL1, PPP1CC, SSTR1, CYSTM1, AMD1, STX7, TFAP2B, PTK6, GRAP2, NMBR, ESAM, NMUR1, AMPD3, HGF, SLC4A11, SLC35F1, LY6D, SLC9A4, EMID1, CDIP1, GATA6, ZNF682, RASA1, LGR5, RIC8B, SLC1A2, CCNB1, IZUMO1R, PGGT1B, PSIP1, PRSS53, PPP1R13L, DNASE1L3, CBX3, DNAH10, HEPACAM, POC1A, EREG, UBASH3A, PTPRU, KIF15, SLC75A1, LYZ, KRT19, KHDRBS2, GBA3, PGA4, HAUS5, KYAT1, A4GALT, LRIG1, GABRA5, EPHB2, KRT7, DMD, PXN, SACK1H, PRICKLE3, DTX4, KIAA0408, CTNNB1, PITPNM3, ARL5A, PPME1, SHARPIN, NIBAN2, ACAA2, NRGN, SLC19A3, PLXNA1, TNK2, LHFPL1, BEND4, PHF10, NARS1, EDEM1, KRT13, ARFRP1, CX3CR1, GIMAP7, CCL14, TMEM79, CENPF, TSPAN12, CLPSL2, CYSRT1, TACSTD2, ATG4C, LIPH, SLC9A9, ATP6V1E2, FHOD3, CEP55, ATP2A3, TMEM43, ZSWIM7, CRIPTO3, SPACA3, LYPLAL1, ENPP6, SLFN14, RAVER2, ANXA11, MTMR10, IRAK1BP1, WNT10B, FOXL1, ZNF860, TTLL11, PAQR8, SMYD1, RND1, GSTA4, SLC18A1, TENT5C, FBXO48, ARSL, DLGAP2, PDLIM7, STK35, GPRC5A, HRC, CYB5R4, ADGRB3, CCNB2, NFE2L3, RHBDF1, GRIK4, PRKRA, FZD6, NTS, PODNL1, ADAMTS7, SASH1, RPTN, FZD4, AFF2, SCYL1, UBA6, POPDC1, MRPS6, GFI1B, LPCAT1, DPYS, XDH, CFAP20DC, PARP10, PGK1, FANCE, PCNX3, INPP5F, MKNK2, MOCS1, KLK9, MET, RHOH, FLNB, IMPG2, SLC25A45, ABCD2, B4GALT2, ANO2, PLEKHD1, FBXW7, ANKS1B, SPINT1, MECR, RBM11, PLEKHN1, PPP4R1, SNAI3, ZNF251, FBXO30, MNT, RET, GYS1, PHKA2, DISP1, HRH1, PYHIN1, PREX1, PLPBP, OR10H1, FAM167B, PIGH, HSD17B7, GK, DMBX1, ANKRD30B, RASGRP3, CAT, GPC3, RASAL3, RAB39B, IGF1R, CMA1, TPK1, CACNG1, LHFPL3, PF4, RETREG1, ATP8B4, NRROS, FGL2, ANXA2, OIT3, CEBPB, SELL, MYOF, SART1, B4GALT6, CDC20, JAZF1, LRRC20, RFX4, SCN2B, TSPAN33, MTARC2, ATG4A, CNIH4, TMEM132A, WFDC3, ITGA3, CALCR, KCTD12, RNF125, MTURN, PLCB1, SOD3, STXBP4, SLC24A4, ANKRD28, KLK6, PATL1, SEPTIN9, TNS4, MOCS2, ACY1, CD40LG, CFAP251, GSTA1, TRIM29, SYNM, NKAPL, PITPNM1, CDHR1, FAM117B, IVL, ANKRD55, MARK2, RHCG, IL1RAPL2, EPM2A, CMTM3, PBLD, SULT1C4, SPRR3, OLFM1, VSTM2L, HAO2, THTPA, ANXA8, AMIGO2, TBX21, PAGE5, SLC9A7, ARHGEF15, NMNAT3, RFXAP, SLK, ARHGEF6, SP6, TENT5A, ARHGAP23, HOXA3, PYGL, RGS8, LY6G6C, TRIP13, NECTIN4, DNAJC13, SLC25A12, CYP2C8, BICD2, CFI, SENP2, ALDH3B2, PKDCC, CNKSR2, HDHD2, CLIC3, IRX5, P2RY14, CER1, CES5A, RAD18, HCLS1, ADCY5, RNF138, TRIM58, HINT3, IKZF1, NELL2, RTKN2, NR5A2, CCR6, KHK, SOX11, TEAD3, HSF2BP, ITGB5, GATM, CD276, AP5M1, KCNJ3, SCN4B, CPA6, QRSL1, ZFAND4, BCL11B, CA5B, MSLN, LGI2, RAB27A, TMEM131L, BORCS8-MEF2B, ITPR2, COL11A1, PPFIBP2, ZNF101, ASPA, TONSL, GSTM3, ECT2, AKR1C3, PIP4K2A, GMNC, UBN1, GJA4, GABRB1, SLC16A3, SCN2A, PTGS2, CACNB3, TRIB2, MPZL2, CAMSAP1, N4BP1, PTBP3, ZNF43, RYK, GIMAP8, CLCN5, NOG, S100A2, NFASC, DPPA4, GNPAT, PCDH15, HIBCH, KCP, CGNL1, THEMIS, POU2AF1, ANKRD44, TGFB2, PDE8A, IDO2, MAB21L4, KLHL1, P2RY2, PTPN7, SERPINB3, GOSR2, HHEX, ADCK5, TNFRSF17, KIF4A, EIF2AK3, COL7A1, RHBDF2, STAB2, CGB7, MED15, SLC38A11, TRIM40, LRRC7, CELSR1, RIPOR1, RDH12, ECSCR, RGL4, BRPF1, IL36RN, ALDH2, THOC3, CFAP92, GJB3, CHST6, FAM8A1, ATXN2L, TGFA, UGT2A3, BMAL2, SFPQ, APOBEC4, MTO1, LPL, ELMO1, IL17A, RACGAP1, TMIE, GATA3, CDK16, FERMT3, EPB41L2, WNT5B, PLAAT4, STX12, PSMD2, SLC39A14, RECQL4, TNXB, YEATS2, RPS6KA4, SUN1, PKN1, TBC1D2, GAPT, GAB3, MOB3B, RAI2, EDNRB, XBP1, ACP7, NPAS2, PHKA1, GZMA, H2BC21, ADAM10, ADA2, SLC1A1, UNC5CL, ZNF189, CDKN2D, IRAK2, SLC39A5, CDC42SE1, HMGA1, FOXN3, GRAPL, ALDH3A1, TP73, CRYGN, RAB9B, PRPSAP2, WTAP, CYB5A, TMEM41A, SAYSD1, LMO7, OR10G4, GPX4, SOX13, MEF2C, GUCA2A, SESN1, PRR12, SMPD2, UGT2B15, RHOF, DZIP3, FAM13C, GRAMD2B, PTPA, YWHAZ, NUP50, IGF2BP2, DOCK11, ITLN1, CD8A, ITGB4, S100A4, CCZ1B, RHOU, EPB41L3, IBA57, MTUS1, EPB41, ZBED2, CD302, SAPCD2, ZNF527, A2ML1, RFPL4A, ANXA1, SPC24, NAT2, PPP1R14B, SULT1B1, TMT1A, ALDH1A1, CEBPA, PIWIL2, ALDH3B1, SDCBP, HTR3E, NRG3, SLC4A3, PFKP, PLA2R1, CARD19, KRT6B, CCNG2, USHBP1, PRKCSH, ADAM8, DERL2, RAC3, PABPC1, SLC14A2, CD82, CKAP2L, AGPAT5, STYXL2, CALB2, HSD17B4, HCRT, NAPRT, TATDN3, CHRFAM7A, FAM3C, RFFL, TMEM44, ARHGAP25, PPP1R3D, RND3, GPR22, DISC1, C2CD4B, WDR7, CCDC74A, RELA, KCNN4, NUGGC, INTS9, ZFPL1, CD9, SLC2A1, DAPP1, OSBPL10, EIF6, ELAPOR1, ARHGAP32, COQ8A, FBXO32, TMEM100, KEL, DCPH1, PITX1, KCNH8, CLU, PPARGC1A, GREB1L, ZDHHC5, SPOP, DNAJA3, INCENP, TMCC1, ZC3H3, GPD1, SLC44A2, UBE2D4, PTTG1IP, SH2D5, RASSF2, DPPA3, GIMAP6, SEMA4B, TMEM82, TMEM263, GJB4, KCTD8, BMP1, CPNE5, TESPA1, STIL, SIK1, TAPT1, FSCN1, GJB5, JUP, IL23R, AFF3, NR0B2, RASIP1, EVPL, SLC5A9, REEP3, TWF2, SERPINB5, SV2C, IL18, STXBP6, NRIP3, ARL4C, IQGAP2, CPA5, MTARC1, GABRA4, CDCA7, CD3G, INPPL1, WNT7B, ICAM3, UPK3B, DUSP7, RALB, CLEC3B, SH2D7, SYNPO2, KANK1, ABCC12, ITPR1, RAB30, GPC5, SMIM24, SCT, ADH1C, TRAF1, SAMD10, RAD54L, LY6E, LEPROTL1, PIEZO1, WNT1, MCM4, PCDH1, GTF2IRD1, PRRX2, OGN, AKR1C4, ZNF429, RCBTB2, STARD5, SH3BGRL2, FBXW9, ACSS1, HBM, SNAI2, TBXAS1, LRP11, ADSS2, GNG13, SALL4, ATF7IP2, HPCAL4, CHMP7, TRPM6, CMTM6, TRA2A, HK1, DLX3, SNX21, SRRM4, RAB29, KCTD4, THUMPD3, MUSK, PROSER2, MBNL1, RNFT2, PCM1, MMRN1, SLC41A2, ZNF24, CRIP2, ZMYND8, RPH3A, CCNE1, MAPRE2, RAB5A, SPRR1B, ODC1, CRELD1, PDX1, PACS1, SSH2, SLC35F2, CDC25C, KY, SCARA5, TBC1D4, NCOA7, SH3GLB2, PAFAH1B3, MTBP, PTX4, GIMAP1, DPP10, ATAD2, TSPYL1, PAQR7, PEX12, CXCR4, CT45A1, PACSIN3, SLAMF1, CD109, REXO2, LRRC15, COMT, UNC13C, S100A11, ATP1A2, SMAP2, NUDT19, NSL1, JADE1, SLC39A4, MFSD2B, RHOD, KCNT2, SLC52A2, PERM1, LYRM2, WNT10A, PGM5, RGS20, LYPD8, SLC27A6, SRPX2, LSR, GGA2, RFX8, BTBD2, IL17RC, TRIM2, L3MBTL4, FGD6, PIM2, WDR17, GPR87, TMPRSS11E, MEI1, HES4, SAMD4B, NLGN1, CCDC117, TECR, TNFRSF1B, SLCO4C1, CYTIP, ADGRD1, GPM6A, FAM25A, SLC5A8, ANKRD29, SELENOP, DNAJA4, MUC4, TUBGCP2, KLK8, RPGRIP1, TESMIN, PELI2, CRY1, LTV1, GPC1, MYEOV, PHF13, IL10RA, SPAM1, TSPO2, EFNA4, UBE2C, RAD51, PDCD2, PID1, CYFIP2, COL9A1, GSG1, GPAM, CCND1, NEK2, ARSI, CD27, PYGB, CAPN1, CAMK2N1, TXNDC11, ABCA5, PLK1, INPP4B, HCAR1, MOAP1, BCL2L1, KDR, GRHL1, ABCB1, UBXN8, SDC4, IL33, IQGAP3, FGFBP2, ECI2, CYP39A1, TNNI2, AIRE, LOXL1, CPZ, LYSET, NUMA1, PRSS1, NECAB1, ZNF536, NCOA6, ELFN2, MIA3, H1-0, CCM2L, BEX5, PLCL1, NHSL3, KRT222, IL17RE, NMRK2, SAGE1, FAM135A, AFAP1L2, GSDMC, CAST, TDRP, MMP14, ZNRF2, AXL, KLHL32, XKR4, JAK2, PALMD, TENM1, GPR107, TMEM156, KCTD19, RBMS2, NTAQ1, UNC13B, CRIPTO, PHLDA1, PLA2G6, EPYC, CDCA5, VWC2, DVL3, NAT14, MGAT4B, EFNA5, SCPEP1, P2RY13, SLC6A19, INTS10, RCOR2, GZMM, NCKAP5, BNIP1, CHRM1, SLC9A2, FAM162B, ARHGEF4, CTTNBP2, CTTN, POU2AF3, ENTREP1, CALHM6, CPSF1, SMIM30, CES1, IL3RA, FAM180B, PLAAT3, ACADSB, COLGALT2, STIP1, SCML1, GRINA, POU2F2, SCN5A, LEMD1, NUDT9, NFIA, TTI2, PLAAT1, ANLN, PCDHB9, GAN, DMKN, CPQ, MACROD1, TFAP2A, GPR65, KCNK10, PROM2, CHMP4C, RARG, TPX2, FBXO25, PLEKHA7, SAXO4, CLEC17A, CEACAM8, IL1RAP, DNM3, EMCN, FAM217B, WDR86, SLC43A1, HMX2, HES6, ESYT2, CLEC1A, EBI3, PTPN3, ZNF248, RERGL, LRRC70, TMEM170B, PRC1, PCDH11X, KLK10, MFNG, NEK3, ZNF764, RELN, FGFRL1, CRACD, CRABP2, ZNF397, WDR89, PDSS2, GSTM5, DOCK9, PDE6G, DHX32, TGFBR3, TEX35, MTERF2, AGRN, PNRC1, RNASE4, ARHGAP17, MAP7D1, ITPRID1, PADI1, SLAMF6, AMPD1, ANGPTL5, PPL, TVP23A, SYT8, PGC, RBP7, TRMT1L, LOXL4, DNAH12, IQCK, CATSPER1, PTPRC, RDH11, YPEL2, LRRC8E, CNN2, LTBP3, GPX2, IRAK1, CLTRN, SPTBN2, RABEP1, ACE2, PABIR1, TMEM98, RGS9BP, RUNX2, JPH2, ARHGAP44, EXOC6, ABCG2, CALCRL, CRYBG2, FAM184A, TGM2, TTLL7, EPHX4, P2RY8, FAM171A1, DTNA, TRIM59, YAE1, FMO4, SARAF, SLC35G1, SRGAP2, HAGHL, INPP1, ENPP3, KCNA2, CCND2, RYR3, RCSD1, NECTIN1, SH2D6, FLNA, UNC5B, ATP8B3, RNF19B, VPS28, YWHAG, KALRN, TDRD10, SYNPR, AP2A1, KRT6A, TXNDC16, SETD5, ELP3, NOD2, CLEC14A, PLS3, NUDT7, USP43, SNCG, ACSL6, B4GALT5, EDDM3A, TRIP10, SEC11C, GGTA1, TBC1D9B, GJB2, PECAM1, ASF1A, MED23, KCNA7, ETFDH, AGAP3, GKAP1, OVOL1, HMGN5, SLC13A1, FOXI2, GMPS, UNC13D, TM9SF4, ENAM, NEB, MC4R, FAM110A, NPY2R, PIP5KL1, UBR7, ADIRF, TMEM74, BAIAP2, RNF144B, GPR171, NOS1, CHMP4B, B3GNT3, APBB1IP, TLE3, CSNK1E, CARD8, ELOVL7, PPP1R12B, KCNMB4, LMNB2, PI16, PLP2, PPDPF, RSPO2, GNAZ, ISOC1, ATP7B, PPP2R2C, GCNT4, RGS13, RAB1B, HGS, NOTCH3, ICAM5, MPC2, SLAIN1, RUMY1, PLPP2, DNAH8, CX3CL1, ABI3BP, RCE1, ZBTB18, NTF4, KIF21B, SEMA4D, TMPPE, ACACB, LYRM7, ARHGAP15, KAT2B, GLIS2, ACADL, VASN, S100P, GJB6, SCRIB, CAMK2G, ARHGEF26, PTK7, ING3, SULF2, CD34, DPP9, RTL9, MFAP4, SEMG1, PLEC, NDE1, AVIL, MYH1, TUFT1, MAP2K6, ADAM19, SAMD5, TEX26, PMEPA1, RGR, NCOR2, NFIB, FLI1, TMEM220, LYPD3, TIMM21, EDEM3, SLCO2A1, PIAS3, PLPP4, AOAH, PCIF1, EIF4G1, ARHGAP39, KDM8, MARK4, CEMIP2, DTX2, S1PR1, MED11, TXNDC9, DOCK8, TMEM88, ASAP2, SCAF1, FANCA, CXCR6, EBF1, SCML2, COX6B2, PIAS2, TKTL1, BRINP2, BTG2, AHNAK, ACADM, GPSM1, PHOX2B, KCNAB1, PKHD1L1, UHRF1, DYRK3, PPP2R5A, KRT9, MAN1B1, EIF4H, A1CF, SORCS1, CCDC120, CTSV, FNDC11, DACH1, ARL14EP, RHOV, ANKRD13D, ANO3, HMGN3, BCL2, FBXL2, SMAP1, PLAU, TREH, NUCB2, SNTG2, PLD1, FHL5, KRT18, RASGRP2, MUC21, CACNB4, LCP1, ALS2CL, TPD52L2, CNOT12
Column: DataSheet_1.xls-Differentially_expressed_genes-Differentially_expressed_genes_in_MUC16_high_expressing_TCGA-PAAD_n_22_compared_to_others_n_147
Caption: b Muc16-expressing (148 cells); and c) Msln-expressing (2491 cells) for lineage trajectory analysis ( **Supplementary Methods 1**)  Click here for additional data file

Paper: PMC9936860
